Gene lists read by software from the paper's tables and supplementary files (Rummagene). Names were converted to human gene symbols, whatever the organism studied; row order is not kept.

Genes (30): CCL2 CCR7 CCR8 CD163 CD19 CD1C CD68 CD79A CD86 CD8A CD8B CTLA4 FOXP3 GATA3 GZMB HLA-DPA1 HLA-DRA IL10 IL13 IL17A IRF5 LAG3 MS4A4A NRP1 STAT1 STAT3 STAT5A STAT5B STAT6 VSIG4
Column: 12967_2026_8848_MOESM1_ESM.docx-0-Gene_markers

Paper: PMC13570556
